Paper: PMC13616601
Gene lists read by software from the paper's tables and supplementary files (Rummagene). Names were converted to human gene symbols, whatever the organism studied; row order is not kept.

Column: jvms-88-9-1352-s001.pdf-1-gltA_sequence_variant
Genes (8): BAG6, C6orf47, CLIC1, GPANK1, MSH5, PPT2, PRB3, WHR1

Column: jvms-88-9-1352-s001.pdf-3-gltA
Genes (6): BAG6, C6orf47, CLIC1, GPANK1, MSH5, PRB3
